Source: Rummagene, which extracts columns of genes from supplementary tables. Genes are given as human symbols even where the study used another organism, and not in the table's order.

Genes (32): TLR7, IFNA1, TMEM59, ISG15, CCL5, IL1B, TNF, IL10, TLR3, CXCL10, IL18, CARD9, IFNB1, STAT2, IL2, CLEC5A, IL6, IRF3, TGFB1, SOD2, IRF7, GAPDH, CCL2, TLR4, ATP6V0E1, IFNG, IFIT1, B2M, PPIA, STAT1, NCF4, NQO2
Column: DataSheet1.pdf-0-Gene

Paper: PMC11524939
